Paper: PMC11383945
Source: Rummagene, which extracts columns of genes from supplementary tables. Genes are given as human symbols even where the study used another organism, and not in the table's order.

Column: 41467_2024_52284_MOESM4_ESM.xlsx-Supplementary_Data_1-Unnamed_1
Genes (1138): SOCS3, RPSA, PHF19, ROMO1, LIG1, RPL23, FSCN1, HILPDA, CXCL3, KRTAP2-3, SH3BP4, PLK3, SERBP1, RPS18, CENPE, RPS8, COL6A3, NPEPPS, HMGA1, MAP4K4, STC2, KIFC1, STX3, NREP, H1-5, RPL35, BTF3, RPS16, BICC1, H1-0, MMP14, RPL10A, TUBB6, ASPM, IFRD1, CSF2, PAM, COMMD6, IFIT3, SNX21, ELL2, COL5A1, OAS3, RRM1, PPP1R15B, IRF1, SACK1D, STK3, MZT1, MX2, PPP1R14B, BUB3, COL11A1, HJURP, CRABP2, ERO1A, GTSE1, RPL7, HSPA1A, NAMPT, RPL37, H2AC12, ENO2, AKAP12, UNC5B, RPL32, EPSTI1, CCNL2, TSPYL2, TMSB10, RND3, KCNMA1, HBEGF, RPL21, TRA2B, NUCKS1, CDC20, SAP30, GINS1, HERC4, CIT, NUCLEOLIN, RPL12, CREB3L1, DUSP6, DYNC2I2, MT-CO2, DPYSL2, C17orf67, FOXM1, DEPDC1, H2AJ, RAD21, FTL, RPS25, CHST2, RABGGTB, FAP, SLC25A36, PTTG1, ACTB, EPAS1, KRT18, CLSPN, MAP2K1, H2AC20, CDC27, ADAMTS6, CENPF, RPLP2, KRT81, MT2A, CRIP2, PTX3, S100A2, ZC3H12A, RPS10, SPTBN1, PGM2L1, MAGED1, SPDL1, FN1, KLHL4, ARGLU1, EFNB1, RPL22L1, CD82, HSPA2, EDIL3, SLC25A3, BOLA3, RPS5, CDCA5, ELOB, EHD1, TAF10, STAT1, RPL9, TSKU, RPL19, DTYMK, CNIH3, KPNB1, BMP4, PSRC1, IGFBP7, AURKB, ADAMTS12, FAM43A, BAG3, RPLP1, SERTAD2, RPS26, TMEM200A, VCL, LSM4, PRIM1, CKAP2L, PTK7, SYNE2, RBM5, EFEMP1, COL4A2, ANP32E, IFI44, BRI3BP, ATOX1, POLR2L, NUF2, DDX39A, PABPC1, C12orf75, CXCL6, RPS4X, RPL37A, KCTD12, ITM2B, VMP1, KIF15, STK17B, MCM5, CKAP5, EEF1B2, KPNA2, PSMB9, SLC6A8, IRF7, DLGAP5, YME1L1, CDC25B, SOCS5, NKTR, LDHB, SYNE1, ARLN, ZNF830, RAB13, ADD3, GPI, ANXA2, BAALC, BRCA1, RPS28, UBE2S, COX7B, MT1X, ILF2, GMPS, RPL13, KIF14, PHLDA1, RFC2, SYTL2, CDT1, NR2F2, KRT80, TAGLN2, IFIT5, HRH1, ZEB1, GOLIM4, ATP13A3, DUT, DNAJC9, ANTXR1, PFKP, PXN, HERC5, SERPINE2, TPM1, MMP2, RPL8, EGR1, H1-10, CD44, HMOX1, SREK1, BMPR2, MARCKS, MT-CO3, NLRP1, ENO1, SLC2A1, PCF11, TXN, NR4A1, PFDN5, MT-ATP6, MTDH, SMC6, ANKRD28, RPS12, AK4, RPS11, MAML2, B2M, ARHGAP11A, TSPYL4, PDGFRB, RPL27, IFITM2, TPM3, CXADR, LRRFIP1, FAM111B, S100A6, ISG15, OSR2, RUNX1, CEBPB, ANLN, CRIP1, TAF7, ATAD5, RTKN2, CITED2, PRP4K, SFR1, TNFRSF12A, NTM, MCM4, ITGA5, LAMB1, HIGD1A, GAPDH, SCD, IL7R, INSIG2, SERF2, RPL28, DNTTIP1, SERPINH1, TIMP2, PNN, IER2, ITPR1, RPL27A, ZFAND5, TNFSF10, SLC6A6, TEX30, MORC4, PSMB8, MT-CYB, MT-ATP8, KRT19, TNFAIP2, RPS27, KLF10, RAB31, PMP22, OAS2, CKS1B, S100A4, SEC31A, FEN1, TENM2, EDN1, CREB5, MFAP2, SP110, H1-3, METRNL, ASF1B, SERPINF1, WEE1, RABAC1, TMEM45A, CXXC5, RPS3A, ATAD2, BIRC5, PSME2, IL32, RPLP0, EZR, PRRX1, ROBO1, EPM2AIP1, PODXL, COL6A2, TK1, ASS1, TUBB, UQCRH, RBM39, KIF20B, CDV3, JUND, BGN, HSPA1B, MXRA8, LTBP1, CHCHD7, KMT5A, HPCAL1, SEMA4B, TUBA1B, G2E3, NES, PFKFB4, GPBP1, IFITM1, VIM, H2AC8, EZH2, SFPQ, ZFAND2A, TUBGCP2, FKBP1A, ACO1, ATP5MC2, FNDC3B, SGK1, MCM3, BARD1, KLF6, NCAPD3, RBM6, H1-2, RPL38, HCFC1R1, SUGCT, EMILIN1, PARP9, TCF7L1, PMEPA1, DSEL, LIMCH1, AOPEP, RACGAP1, LDHA, POLD3, PHYH, C11orf96, PBK, H2AC11, DUSP23, PXDN, COL1A1, UBE2L6, NFKBIA, MAGED2, TWIST1, GLS, DTL, SMC4, RRM2, CCN1, TRIB2, PTHLH, DDIT4, RGMB, FOXP1, CDKN3, TUBB2A, PPDPF, PHLDB2, RPL6, NDUFA1, NEU1, KDM3A, SRSF5, RRBP1, NCAPG, CREBZF, CXCL1, XRCC5, ZFP36L1, FUS, ATP5MG, DEPDC1B, INTS6, HLA-B, SMC3, DYNLL1, H2AX, SMC1A, TGFBR2, CAT, MYLK, COX4I1, ZNRF1, SPRY2, PMAIP1, GBP1, CTHRC1, RPL35A, LAMP2, CCNB1, RPL5, OASL, KDM5B, PPP3CA, BHLHE40, MCM7, P4HA2, AHNAK, NABP1, COL3A1, CHAF1A, SH3BGRL3, RPL13A, RFC4, CCL2, CLTC, CNTRL, GALNT7, RPS27A, MT-ND4L, CCNE2, UBA52, APEX2, GOLGA2, VAMP5, LAMC1, ARID5B, RPL7A, TXNIP, SERINC2, GLRX, CALD1, COX6C, FADS1, PRKDC, PCOLCE, HNRNPH1, NSA2, BUB1B, SHB, MT-ND5, KNSTRN, TYMP, C6orf62, SYNPO, NAV2, KISS1, NPM1, ERRFI1, HMGCS1, HSP90B1, DDAH2, LRIG1, NRG1, SRSF10, VEGFA, LMO7, CDC42BPA, ABHD2, SNAI2, RPS29, ETS1, SOD2, MIS18BP1, ING1, KIF23, LAMA4, NRIP1, HELLS, ZNF503, LRRC32, UBB, PLOD1, H2AC17, COL6A1, ATP1B1, COL5A2, RPL15, PTPN14, HNRNPAB, NNMT, SRSF3, CXCL8, CD59, DEPP1, ADAR, TROAP, CALM2, KHDC4, JMJD1C, HMGB1, DKC1, BST2, GREM1, SLC8A1, CDA, PLOD2, BAZ1B, SDC4, ID1, HLA-E, POU2F2, CENPL, RIPK2, LAPTM4A, TRIB1, CBX5, RPL23A, RASA1, CSKMT, CLK1, PRR11, RBM25, PLSCR1, NT5E, DNAJA1, SLCO4A1, ATP5MF, SNRPD2, TYMS, BRD2, SYNCRIP, COXFA4, IER5, TIMP3, AMIGO2, F3, PTMA, EIF5, HES1, HSP90AA1, RNMT, H4C3, CEP55, CA9, H4C5, VRK1, PLAC9, WTAP, MAMDC2, SH3BP5, JUN, ATP2B1, ABL2, MYO10, NACA, RPS24, IKBIP, TSPAN9, WWTR1, RBPJ, PHLDA2, USP1, HMGB3, LGALS1, LGALS3BP, EXT1, TUBB4B, CHORDC1, IFI44L, CHMP1B, DIAPH3, COX6B1, HLA-C, ENAH, COTL1, CCDC80, OLFML2B, RPL11, H1-4, FLNA, ATF3, MMP11, CLDN11, ARL6IP5, HP1BP3, RPL29, SEMA5A, FTH1, GADD45B, MCL1, CEBPD, GSN, ZC3HAV1, PHIP, CDC6, FBXO5, GTF3A, TRIO, CNN3, ADM, COX8A, SUPT16H, CSTB, NEK2, H3C4, TXNRD2, DDX39B, SAMD9, PPIC, BORA, WSB1, GMNN, CACNA2D3, COX6A1, ORC6, IFI16, MX1, CDH13, RIN2, ZWINT, LGALS3, MARCKSL1, RPL30, GADD45A, GPNMB, LY6E, RGCC, JRKL, NCAPD2, PSMC3IP, COL5A3, H2AC14, NCOR2, TUBA1C, KLF2, TCF4, FAM162A, FILIP1L, PIF1, TLE4, ANO6, LMAN1, LSP1, CCBE1, SH3PXD2B, HMMR, GEM, DDIT3, PLXDC1, TBX3, MYADM, UGCG, EIF4A1, SLFN5, TTC14, ADAMTS1, THY1, TTC3, ITGB1, MT-ND4, BTG1, RPL22, FAM20C, RASD1, BNC2, RPS9, VCAN, MZT2B, RPL36, CPEB4, CCNA2, RPS20, BNIP3L, COPA, BRI3, MT-ND6, TMEM107, COL7A1, OAZ1, HMGN2, FADS2, SRSF7, FKBP14, RPL41, THBS1, EFNA5, SAMD9L, EEF1D, RBL1, MT-ND2, RFC3, RPL31, CCDC85B, HTRA1, TOP2A, TSC22D3, PRC1, H2AZ1, PSAP, RPL36A, GSTO2, YBX1, LBR, NRP2, FIBIN, FOS, PALLD, KIF5B, IL1B, RPS6, CXCL5, RPS7, LMNB1, RPL14, H3C2, TRPS1, C21orf58, MYH10, CAMK2N1, STC1, GAS2L3, ARL4C, FST, CDK1, TUBA1A, FANCD2, PIK3R3, CALU, MT-CO1, MAP3K7CL, DSE, CXCL2, MSH2, CKS2, RPS23, PNRC1, MT-ND1, CSF3, ISG20, NDRG1, IFIT2, HNRNPD, DNAJB4, SAT1, RPL3, PDK1, LUC7L3, MYBL2, FAM111A, IRAK2, NFKBIZ, MSC, ADAM12, OST4, BUB1, TMEM158, PLIN3, RPS13, ATXN7L3B, RANBP1, UBC, SRGN, MT1E, DPYSL3, GRN, QPRT, CENPW, CHEK1, DIXDC1, SERTAD4, KLF13, SAMD4A, BACH1, B4GALT1, SFRP1, FANCI, COLEC12, RPS15, CEP78, IFIH1, TM4SF1, DUSP1, CRYAB, ZNF207, N4BP2L2, TFPI2, SGO1, SOX4, LOXL2, ALPK2, FBN1, GOLGB1, IFI6, RPL18A, IER5L, EFNA1, COX5A, PCDH9, RHOBTB3, SLC8B1, PTMS, FOSB, PLK2, ECT2, AKAP13, ITGB5, HMGB2, PPP1R13L, CDCA2, NFIX, PTPRG, GJA1, SH3PXD2A, IFI27, FSTL1, FOXC1, MXRA7, MCM10, POLR2A, DAAM1, LYAR, CBX4, HLA-A, DHFR, H3C8, RPS2, CALR, IFIT1, WDR74, NUSAP1, RPL26, FBLIM1, RHOB, SIVA1, DNAJA4, CSF1, RACK1, IFITM3, HSPE1, TGM2, KIAA1217, H4C16, PGF, H3-3B, DST, IER3, TFRC, SLBP, RPS3, COL4A1, OLFML3, SLC38A2, MSN, SVIL, OGT, C14orf132, SAMHD1, RAP2B, LMNA, RPS19, TNC, CST3, HAS2, MKI67, HDLBP, HSPH1, HINT1, TMPO, ZFP36, ATP5MK, RAD51AP1, LRRC17, EML4, NFKB1, TMSB4X, CKAP2, CDCA4, RRAD, IGFBP3, ZCCHC24, INHBA, MELK, TOMM7, TGFBI, HEXIM1, COL16A1, DBF4, HSPA5, TFAM, BRCA2, FAM114A1, ARPC1A, MYL9, TNFAIP8, ANKLE2, PARP1, GUK1, LHFPL2, RPL24, MXI1, TAF1D, GBE1, PNPT1, CLU, KLF4, ARL4A, CENPK, LRP1, TOPBP1, LAP3, S100A3, RPS15A, CDCA3, SPAG4, MAFB, MAN1A1, H2AC6, KLHL42, RPS14, TP53BP2, ISLR, CD109, RPL39, S100A11, OAS1, SERPINE1, EIF3H, PFN1, TMA7, MAP1A, LIMA1, ITGAV, UBALD2, OGA, UBE2T, IDS, JUNB, MME, SLC3A2, NEDD9, UBE2C, KIF20A, GINS2, SLC2A3, EIF5A, BNIP3, KIF18A, GXYLT2, CDK12, C12orf57, BIRC3, UQCRB, ID2, PA2G4, PPP1R10, PPIA, DEK, ADRB2, SGO2, PLK1, ARC, ALDOA, PLTP, SMARCA1, P4HB, FAU, TNIP1, EMP1, FAM107B, PCLAF, KRT8, EIF2AK2, PLPP3, DNM1, EEF1A1, INCENP, CKB, NASP, BZW1, LIMS1, IFI35, MAD2L1, DTX3L, DDX21, PPP1R15A, DCLK1, P4HA1, PHLDB1, H2AC16, RSRP1, CA12, LOX, PPM1G, HSPA8, RHOQ, TTK, ATP2B4, PCSK5, WNT5A, RPS21, RAD18, TMEM230, CDK6, TAGLN, DHCR24, KIF2C, SP100, CTNNB1, PBX3, PRSS23, ZFP36L2, MIDN, ELK3, TACC3, RIGI, EIF3F, FLNB, RPL34, CD70, GPATCH2L, PDGFA, KNL1, HSPB1, PNISR, PARP14, HK2, G0S2, ANGPTL4, RPL17, SPARC, CCN2, CCNL1, ICAM1, TNFAIP3, MT-ND3, CENPA, MIF, NDC80, XAF1, TENT5A, ESM1, PPFIBP1, AURKA, TPST2, PCNA, RPL10, PGK1, TPX2, FOSL1, RGS2, PFKFB3, RORA, MRC2, CD63, SMC2, ATP5F1E, KIF11, SERTAD1, PPIF, COX7C, GGCT, JPT1, YEATS4, COL1A2, VGLL4, APLP2, IL6, LOXL1, KIF4A, TOB1, NRN1, MYC, TPT1, SOX9, UQCRQ, DNAJB1, NCAPH, MDM4, HSPA6, TSC22D1, CDCA8, DNMT1, EIF4B, GPSM2, TCF19, EIF4A2, CCNB2, ZEB2, AEBP1, CD248, ARL6IP1, FAM53C, TAP1, GJB2, RHEB, PLAU, UHRF1

Column: 41467_2024_52284_MOESM4_ESM.xlsx-Supplementary_Data_2-Unnamed_1
Genes (205): ATP1A1, LPP, CCDC50, TAGLN, LDHB, FHL1, CYP51A1, CLIP1, LIMA1, EZR, ANXA6, CNOT12, RBM3, PLEC, TPT1, NF1, PLS3, TPM2, EIF4H, EHD4, PDLIM5, SMAD5, TAGLN2, ARHGAP35, ANXA1, CNN2, AHCY, CDV3, YES1, ACTN4, EPS8, NUAK1, CAB39, AKAP12, YWHAE, GBE1, PDLIM7, DBN1, DPYSL3, EMD, WDR1, RPL23A, PPP1R13L, MYH9, CTNND1, RAB35, FRMD6, CALD1, ITGA3, TXNRD1, PPM1K, PSMC1, CDC37, VIM, HSPA4, AKAP3, RPL26, RPS12, EPHA2, CRIP2, PXN, FLNC, GNAI3, CAP1, SMC4, PDAP1, TSG101, LNPEP, GAPDH, CTTN, AXL, MYO1E, RPL9, PDLIM4, YBX1, PTPN14, VCL, AMOTL2, SPTBN1, DSG2, CCT2, PPP1CA, HSP90AB1, TNS1, CLINT1, TJP2, NAA15, TLN1, AMOTL1, ADD1, ANLN, HSPA8, DLG1, DNAJA1, YAP1, PPP1R12A, RPS4X, ACTN1, USP9X, MYOF, FLNA, LDHA, RPS3A, TPM4, HINT1, ZYX, CAVIN1, BASP1, PPIA, KPNA4, AHNAK, CALR, ABCF2, NAP1L1, ITGB1, PDCD5, RPL5, EGFR, AMOT, NF2, AFDN, FKBP3, KIRREL1, EIF4A1, BAG3, UBE2Z, DYNC1H1, CAPNS1, FSCN1, SND1, MAP1B, ABCD3, RBFOX1, TBCA, PLCB3, ARPC3, PSMD9, ACSL4, CAPZB, PLIN3, HSPB1, DBNL, EIF3E, LANCL1, GNAS, CAV1, CD2AP, TJP1, SLC12A4, FLNB, TUBB4B, FASN, PRDX1, EPB41L2, CFL1, RAI14, NECTIN2, PGAM1, ERBIN, ERH, RAB7A, VPS26A, KRT18, EEF1D, ANXA2, RRBP1, GNAI2, PPP1R14B, MYL6, TPD52L2, PKM, CTNNB1, TBCB, LDLR, CSRP1, RUVBL1, PSMC3, CLTC, SPTB, DPYSL2, UTRN, PDLIM1, CCT8, ERC1, PSMC2, PABPC1, LMO7, HSP90AA1, PSME2, TUBB, IPO7, IQGAP1, S100A11, RABGGTB, NSFL1C, TMOD3, TFG, SMC2, FHL2, PMM2, DCTN2, LASP1, EPB41L3, SPTAN1, PPFIBP1
